Paper: PMC11525184
Source: Rummagene, which extracts columns of genes from supplementary tables. Genes are given as human symbols even where the study used another organism, and not in the table's order.

Column: 41588_2024_1896_MOESM3_ESM.xlsx-Supplementary_data_2-gene_name
Genes (569): A1BG, AARSD1, ABO, ACE, ACOX1, ACP6, ACTN4, ACVRL1, ACY3, ADAM12, ADAMTS13, ADGRE2, ADGRG1, AFAP1, AGRP, AK1, AKT2, ALDH1A1, ALMS1, AMIGO1, AMIGO2, AMN, AMPD3, AMY2B, ANGPT1, ANPEP, ANXA4, AOC3, AP1G2, APEX1, APOA2, APOBR, APOE, APOF, APPL2, APRT, ARG1, ARHGEF10, ARHGEF5, ARID3A, ARSA, ARSB, ASGR1, ASGR2, ATF4, ATP1B2, ATP6V1F, ATXN10, ATXN2L, BACC1, BAG3, BCAT1, BCL2, BCL2L15, BID, BLOC1S2, BSG, BST1, BTD, BTLA, C19orf12, C1R, C5, CA2, CA6, CACNA1H, CACYBP, CAPG, CASP3, CASP7, CAT, CBS, CCDC28A, CCDC50, CCS, CD101, CD109, CD164, CD177, CD209, CD244, CD2AP, CD300C, CD300LF, CD33, CD36, CD38, CD4, CD48, CD63, CD69, CD80, CD84, CD86, CDC123, CDC27, CDCP1, CDH1, CDHR1, CDHR2, CDKN1A, CEACAM21, CES1, CES2, CES3, CFD, CHCHD10, CHI3L1, CHIT1, CIAPIN1, CKB, CLEC10A, CLEC11A, CLEC2L, CLEC4C, CLEC4D, CLEC4G, CLEC5A, CLEC7A, CLIP2, CLSTN3, CMIP, CNPY4, COCH, COL4A1, COMMD1, COMT, COQ7, COX5B, COX6B1, CPM, CPPED1, CPQ, CPTP, CPVL, CPXM1, CRADD, CRELD1, CRIM1, CRIP2, CSF1R, CSF3, CST7, CSTB, CTBS, CTSH, CTSO, CXCL1, CXCL5, CYB5R2, CYTL1, DBH, DBI, DCTPP1, DCXR, DDHD2, DDT, DDX1, DEFA1B, DENR, DHPS, DHRS4L2, DKK3, DNLZ, DNMBP, DNPH1, DOC2B, DPEP2, DPP7, DRAXIN, DRC8, DTX3, DTYMK, DYNLT1, ECHDC3, ECHS1, EFCAB14, EFHD1, EIF2AK3, EIF5, ELOB, ENG, ENO2, ENPP5, ENTPD2, EPCAM, EPHA2, EPHA4, EPHB4, EPHX2, EPS8L2, ESAM, F12, FABP2, FAM20A, FAM3B, FAS, FBP1, FCAR, FCER2, FCGR2B, FCGR3B, FCN1, FCRL1, FCRL5, FDX2, FGFR2, FLT4, FOLR3, FSTL1, FSTL3, FUOM, FUT5, FUT8, FXYD5, FYB1, GABARAPL1, GALNT10, GAMT, GFAP, GGACT, GGT1, GHRL, GIMAP7, GLO1, GLRX, GLRX5, GMFG, GMPR, GNAS, GORASP2, GPC5, GRHPR, GRK5, GSTM4, GYS1, GZMA, HARS1, HAVCR2, HBQ1, HBZ, HDDC2, HDGF, HGS, HMOX1, HPCAL1, HS1BP3, HS3ST3B1, HS6ST1, HSDL2, HSPB1, ICAM1, ICAM2, ICAM3, ICAM4, ICAM5, IDUA, IFNGR2, IFNLR1, IGFBP2, IGFBP7, IGSF8, IGSF9, IL10RB, IL12RB1, IL15RA, IL16, IL17RA, IL17RB, IL18R1, IL1R1, IL32, IMMT, INPP5D, INSL3, IQGAP2, IRAG2, IRAK4, IST1, ITGB2, ITIH3, ITIH4, ITPA, KAZALD1, KHK, KIF22, KIR2DS4, KIR3DL1, KLRK1, KRT5, KYNU, LAIR1, LAIR2, LAMP1, LARP1, LCAT, LGALS1, LGALS9, LHPP, LILRA2, LILRA5, LILRA6, LILRB1, LILRB2, LILRB4, LILRB5, LONP1, LPL, LPP, LRPAP1, LRRC25, LRRC37A2, LRRFIP1, LRRN1, LSP1, LY75, LY9, LYAR, M6PR, MAD1L1, MAN2B2, MAP1LC3B2, MAP4K5, MCEMP1, MDGA1, MELTF, MGLL, MGMT, MIF, MILR1, MITD1, MME, MMP1, MMP8, MOCS2, MORC3, MPHOSPH8, MPRIP, MSLN, MSRA, MTUS1, MYL4, MYOM1, MZB1, NACC1, NAGA, NAGK, NAGPA, NCR1, NCR3LG1, NDRG1, NEB, NECTIN4, NEXN, NFASC, NFIC, NGRN, NID1, NME3, NOP56, NPL, NPM1, NRCAM, NRGN, NRP2, NSFL1C, NT5C, NT5E, NUDT15, NUDT16, NUP50, OCLN, OLFM4, ORM1, OSCAR, OXT, PADI4, PAM, PARK7, PCBD1, PCDH9, PCYT2, PDAP1, PDCD1LG2, PDCD5, PDE5A, PDGFRB, PDIA4, PDIA5, PDXDC1, PDZD2, PEAR1, PEPD, PER3, PGF, PGLYRP1, PGLYRP2, PHYKPL, PIK3IP1, PILRA, PKD2, PLA2G7, PLAUR, PLB1, PLCB1, PLCB2, PLPBP, PLSCR3, PLXNB2, PM20D1, PODXL2, PPIB, PPM1F, PPP1CC, PPP1R14A, PRDX1, PRDX2, PRKAR2A, PROS1, PRR4, PRSS53, PSIP1, PSMD9, PSMG4, PTGR1, PTPRM, PTPRN2, PTPRS, PTX3, PVALB, PVR, RAB2B, RABEP1, RANBP1, RAPGEF2, RBKS, RBM17, RET, RETN, RIPK4, RNASE1, RNASE3, RNF4, ROBO1, RTN4R, RWDD1, S100A12, S100A4, S100P, SAMD9L, SAT2, SCAMP3, SCARB2, SCARF1, SCGB3A1, SCN4B, SCP2, SCPEP1, SDC4, SDK2, SEL1L, SELP, SERPINB6, SERPINB8, SERPINE1, SERPINE2, SETMAR, SEZ6, SH3BP1, SHC1, SHD, SHMT1, SIAE, SIGLEC1, SIGLEC10, SIGLEC5, SIGLEC7, SIGLEC8, SIGLEC9, SIL1, SIRPA, SIRT2, SLA2, SLAMF7, SLAMF8, SMAD3, SMPD1, SNCA, SNRPB2, SNX15, SPINK2, SPINT2, SSC5D, SSNA1, ST3GAL1, ST6GAL1, STAB2, STK11, STK24, STX16, STX7, SULT1A1, SUMF1, SUSD1, TAB2, TANK, TBC1D17, TCL1B, TCN2, TDP1, TDRKH, TEK, TERF1, TFRC, TGFBI, TIGAR, TIMM10, TJAP1, TJP3, TLR1, TLR3, TMED1, TMEM106A, TMPRSS5, TMSB10, TNFRSF10C, TNFRSF11A, TNFRSF13C, TNFSF12, TNFSF13, TOP1MT, TOR1AIP1, TP53I3, TP73, TPK1, TPSAB1, TRDMT1, TREML1, TREML2, TRIM58, TRPV3, TWF2, TXNDC15, TXNDC9, TYRO3, UBE2B, ULBP2, UPB1, UPK3A, UPK3BL1, VAMP5, VAMP8, VASP, VEGFA, VIT, VNN1, VPS4B, VSIG10, VSIG10L, VSTM1, VWA5A, VWF, WARS1, WFIKKN1, YES1, YTHDF3, YWHAQ, ZFYVE19, ZP3

Column: 41588_2024_1896_MOESM3_ESM.xlsx-Supplementary_data_3-gene_name
Genes (147): ADGRE2, ADGRE5, AGRN, ANXA5, APOA2, APOBR, APOC1, APOE, APRT, ARG1, ARSB, B3GNT7, B4GALT1, BECN1, BMAL1, C1QTNF6, CCND2, CD109, CD200, CD22, CD300LF, CD33, CDA, CELSR2, CES1, CHCHD10, CKB, CMIP, COMT, CRELD1, CTSB, CTSD, CTSH, CTSZ, CXCL16, CXCL6, DAB2, DEFA1, DEFA1B, DOK2, EFHD1, EHD3, EIF4EBP1, ENPP2, ERBB2, FCGR2A, FCGR2B, FCN1, FES, FGFR4, FUT5, FUT8, GALNT10, GDF15, GFRA2, GID8, GLRX5, GOT1, HHEX, HIP1, HS3ST3B1, ICAM1, IDUA, IGFBP3, IL17RA, IL6, IL6R, INHBB, INPP5D, IQGAP2, KHK, LAG3, LAMB1, LAMTOR5, LILRB4, LILRB5, LRFN2, LRRC25, LSP1, LTBR, M6PR, MAP4K5, MARCO, MFGE8, MILR1, MINK1, MPRIP, MVK, NFATC1, NFIC, NHERF1, NID2, NINJ1, NRP1, NT5C, PDCD5, PDIA5, PEAR1, PEPD, PILRA, PILRB, PKN3, PLTP, PLXNB2, PRDX2, PRKD2, PSRC1, PVALB, RNF168, S100A12, SART1, SCARF2, SDC4, SELL, SERPINF2, SERPINH1, SFRP1, SFTPD, SH3BP1, SHMT1, SIGLEC5, SIGLEC9, SIRPA, SIRPB1, SLAMF7, SMAD1, SORCS2, SPAG1, ST6GAL1, STAB2, SUOX, TFRC, TNFRSF10B, TNFRSF10C, TNFRSF11A, TNFRSF1A, TNFSF12, TNFSF13, TNFSF14, TRDMT1, TREML2, TYMP, TYRO3, VEGFA, VIM, VMO1, WWP2

Column: 41588_2024_1896_MOESM3_ESM.xlsx-Supplementary_data_4-gene_name
Genes (41): AKR7L, ARID5B, B3GNT5, BANK1, C14orf132, CD1C, CD300A, CD72, CDKN2D, CFP, CHRNA2, CLC, CNTF, CTSV, GNAI3, GP1BB, HHEX, ICAM2, IL9, KIR2DL1, KIR2DL3, KLHL9, LILRB1, LTF, MINK1, MYL11, NPTX1, NPTX2, NRG1, PFKFB3, PLXDC2, RARRES2, SLCO4A1, SMPDL3A, TEK, TFF2, TIMP1, TIMP2, TTYH1, ZNF235, ZNF239

Column: 41588_2024_1896_MOESM3_ESM.xlsx-Supplementary_data_5-gene_id
Genes (372): ABO, ACE, ACTA2, ACVRL1, AGRP, AHSA1, ALCAM, ALDH2, ANKRA2, ANKRD54, ANXA1, ANXA11, ANXA3, AP1G2, AP3S2, APEX1, APOA2, APPL2, ARAF, AREG, ARF6, ARG2, ARL13B, ARL2BP, ASAH1, ATOX1, ATP5IF1, BAG4, BAIAP2, BAMBI, BANK1, BCAM, BCL7B, BECN1, BIN2, BLMH, BLOC1S2, BMP6, BOLA1, BRSK2, BSG, BTD, C1QBP, CA3, CACNB1, CANT1, CARHSP1, CASP7, CASP9, CBS, CCL2, CCL20, CCNE1, CCS, CD109, CD164L2, CD177, CD300A, CD36, CD63, CD80, CD82, CD83, CD93, CDK1, CDK5RAP3, CEACAM21, CELSR2, CES2, CHAD, CHM, CINP, CKAP4, CLASP1, CLEC11A, CLEC12A, CLEC1A, CLEC4C, CLEC4D, CLSTN1, CLSTN3, COL18A1, COL4A4, COMMD9, CORO1A, CRIM1, CRYBB1, CST7, CSTB, CTSC, CTSH, CXCL5, CYB5R2, DCBLD2, DCTN1, DCUN1D1, DCXR, DEFA1B, DGKA, DLG4, DMD, DNAJB2, DNLZ, DOCK9, DPEP2, DRAXIN, DTD1, DTX3, DUSP13B, DUT, DYNC1H1, ECI2, EFCAB14, EPHA4, EPHB4, ERBB3, ERI1, ERN1, ERP44, EVI5, FABP2, FAS, FBP1, FCAR, FCER1A, FCN1, FCRL5, FGFBP3, FKBP14, FKBP1B, FOLR3, FOXO1, FRMD4B, FUT8, GALNT3, GAMT, GCHFR, GID8, GIT1, GLA, GLOD4, GLRX5, GMPR, GP1BB, GPA33, GPKOW, GSN, HBQ1, HDGF, HEXIM1, HHEX, HIP1, HK2, HMMR, HNRNPUL1, HS1BP3, HSD17B14, HSD17B3, HSDL2, ICA1, ICAM5, ICOSLG, IFNAR1, IFNGR1, IFNLR1, IGBP1, IGFBP4, IGHMBP2, IL10RA, IL15, IL18R1, IL1R2, IL1RAP, IL33R, IL4R, INPPL1, INSL3, ITGA6, ITM2A, JAM2, KAZALD1, KAZN, KIAA0319, KIAA2013, KIF1C, KLF4, KLRB1, KYNU, LACTB2, LAG3, LAMP3, LAMTOR5, LDLRAP1, LETM1, LGALS3, LGALS4, LGALS8, LILRA4, LMNB1, LPCAT2, LRG1, LSM1, LTA4H, LY75, LYN, LYPD3, MAP1LC3B2, MARCO, MAX, MDK, MED18, MEGF11, MET, METAP1D, MFGE8, MIF, MKI67, MMP1, MMUT, MRPL24, MST1, MTIF3, MTUS1, MUC13, MYCBP2, MYL11, MYL4, MYO6, MYO9B, MYOM1, MZT1, NAA10, NADK, NCR1, NCS1, NDST1, NEK7, NELL2, NEO1, NFKB1, NIT2, NME1, NMT1, NOP56, NPTX1, NRCAM, NUDT10, OFD1, OMG, PAFAH2, PARK7, PCBD1, PCNA, PDCD1, PDCD5, PDGFC, PDGFRB, PDIA5, PEBP1, PGD, PHLDB1, PLPBP, PLSCR3, PNMA1, PNPT1, PODXL, PPIB, PPIE, PPM1B, PPP1CC, PPP3R1, PRR4, PRRT3, PRTFDC1, PSME1, PSTPIP2, PTK7, RAB3GAP1, RABGAP1L, RAD23B, RANBP1, RANGAP1, RASSF2, RBFOX3, RBM19, RECK, REG4, RETN, RGMA, RIDA, RNASE3, RPA2, RPL14, RRP15, S100P, SAMD9L, SAXO6, SCAMP3, SCARB1, SCARB2, SCGB3A2, SERPINB6, SERPINB9, SERPINF2, SERPING1, SH3BP1, SHMT1, SIGLEC9, SIRT1, SMAD2, SMS, SNAP23, SNAPIN, SNU13, SNX18, SNX5, SPINK2, SPTLC1, SSC5D, ST3GAL1, STAMBP, STAT5B, STK24, SUMF2, TAX1BP1, TBC1D5, TBCA, TBL1X, TCN1, TCOF1, TCTN3, TGFBR3, THSD1, TIE1, TIMM10, TIMP4, TLR4, TMED4, TMEM132A, TMEM25, TNFRSF10C, TNFSF12, TNPO1, TOM1L2, TOP1, TPR, TPSAB1, TRIM25, TRPV3, TSNAX, TTF2, TXNDC15, TXNDC9, UBE2B, UBE2L6, UBE2Z, UROS, USO1, USP25, VASP, VCAM1, VCPKMT, VEGFB, VNN1, VSTM1, VTA1, WASF1, WASF3, WWP2, YES1, YOD1, YY1

Column: 41588_2024_1896_MOESM3_ESM.xlsx-Supplementary_data_5-Gene_name
Genes (372): ABO, ACE, ACTA2, ACVRL1, AGRP, AHSA1, ALCAM, ALDH2, ANKRA2, ANKRD54, ANXA1, ANXA11, ANXA3, AP1G2, AP3S2, APEX1, APOA2, APPL2, ARAF, AREG, ARF6, ARG2, ARL13B, ARL2BP, ASAH1, ATOX1, ATP5IF1, BAG4, BAIAP2, BAMBI, BANK1, BCAM, BCL7B, BECN1, BIN2, BLMH, BLOC1S2, BMP6, BOLA1, BRSK2, BSG, BTD, C1QBP, CA3, CACNB1, CANT1, CARHSP1, CASP7, CASP9, CBS, CCL2, CCL20, CCNE1, CCS, CD109, CD164L2, CD177, CD300A, CD36, CD63, CD80, CD82, CD83, CD93, CDK1, CDK5RAP3, CEACAM21, CELSR2, CES2, CHAD, CHM, CINP, CKAP4, CLASP1, CLEC11A, CLEC12A, CLEC1A, CLEC4C, CLEC4D, CLSTN1, CLSTN3, COL18A1, COL4A4, COMMD9, CORO1A, CRIM1, CRYBB1, CST7, CSTB, CTSC, CTSH, CXCL5, CYB5R2, DCBLD2, DCTN1, DCUN1D1, DCXR, DEFA1B, DGKA, DLG4, DMD, DNAJB2, DNLZ, DOCK9, DPEP2, DRAXIN, DTD1, DTX3, DUT, DYNC1H1, ECI2, EFCAB14, EPHA4, EPHB4, ERBB3, ERI1, ERN1, ERP44, EVI5, FABP2, FAS, FBP1, FCAR, FCER1A, FCN1, FCRL5, FGFBP3, FKBP14, FKBP1B, FOLR3, FOXO1, FRMD4B, FUT8, GALNT3, GAMT, GCHFR, GID8, GIT1, GLA, GLOD4, GLRX5, GMPR, GP1BB, GPA33, GPKOW, GSN, HBQ1, HDGF, HEXIM1, HHEX, HIP1, HK2, HMMR, HNRNPUL1, HS1BP3, HSD17B14, HSD17B3, HSDL2, ICA1, ICAM5, ICOSLG, IFNAR1, IFNGR1, IFNLR1, IGBP1, IGFBP4, IGHMBP2, IL10RA, IL15, IL18R1, IL1R2, IL1RAP, IL33R, IL4R, INPPL1, INSL3, ITGA6, ITM2A, JAM2, KAZALD1, KAZN, KIAA0319, KIAA2013, KIF1C, KLF4, KLRB1, KYNU, LACTB2, LAG3, LAMP3, LAMTOR5, LDLRAP1, LETM1, LGALS3, LGALS4, LGALS8, LILRA4, LMNB1, LPCAT2, LRG1, LSM1, LTA4H, LY75, LYN, LYPD3, MAP1LC3B2, MARCO, MAX, MDK, MED18, MEGF11, MET, METAP1D, MFGE8, MIF, MKI67, MMP1, MMUT, MRPL24, MST1, MTIF3, MTUS1, MUC13, MYCBP2, MYL11, MYL4, MYO6, MYO9B, MYOM1, MZT1, NAA10, NADK, NCR1, NCS1, NDST1, NEK7, NELL2, NEO1, NFKB1, NIT2, NME1, NMT1, NOP56, NPTX1, NRCAM, NUDT10, OFD1, OMG, PAFAH2, PARK7, PCBD1, PCNA, PDCD1, PDCD5, PDGFC, PDGFRB, PDIA5, PEBP1, PGD, PHLDB1, PLPBP, PLSCR3, PNMA1, PNPT1, PODXL, PPIB, PPIE, PPM1B, PPP1CC, PPP3R1, PRR4, PRRT3, PRTFDC1, PSME1, PSTPIP2, PTK7, RAB3GAP1, RABGAP1L, RAD23B, RANBP1, RANGAP1, RASSF2, RBFOX3, RBM19, RECK, REG4, RETN, RGMA, RIDA, RNASE3, RPA2, RPL14, RRP15, S100P, SAMD9L, SAXO6, SCAMP3, SCARB1, SCARB2, SCGB3A2, SERPINB6, SERPINB9, SERPINF2, SERPING1, SH3BP1, SHMT1, SIGLEC9, SIRT1, SMAD2, SMS, SNAP23, SNAPIN, SNU13, SNX18, SNX5, SOD2, SPINK2, SPTLC1, SSC5D, ST3GAL1, STAMBP, STAT5B, STK24, SUMF2, TAX1BP1, TBC1D5, TBCA, TBL1X, TCN1, TCOF1, TCTN3, TGFBR3, THSD1, TIE1, TIMM10, TIMP4, TLR4, TMED4, TMEM132A, TMEM25, TNFRSF10C, TNFSF12, TNPO1, TOM1L2, TOP1, TPR, TPSAB1, TRIM25, TRPV3, TSNAX, TTF2, TXNDC15, TXNDC9, UBE2B, UBE2L6, UBE2Z, UROS, USO1, USP25, VASP, VCAM1, VCPKMT, VEGFB, VNN1, VSTM1, VTA1, WASF1, WASF3, WWP2, YES1, YOD1, YY1
